Gene lists read by software from the paper's tables and supplementary files (Rummagene). Names were converted to human gene symbols, whatever the organism studied; row order is not kept.

Genes (164): AHDC1, ALPP, AMOTL1, APBB1, APC, APC2, APOB, APP, ARL3, ATP13A2, ATP4A, ATXN1, BAX, BPIFB4, BRD1, CACNA2D2, CC2D2A, CDIPT, CDR2, CEL, CENPC, CEP120, CFAP221, CFAP298, CFAP36, CFAP46, CGNL1, CLCN1, CMTR2, COL7A1, CPNE3, CPTP, CRMP1, CRYAA, CSMD3, DBR1, DDA1, DMD, DNAH10, DNAH7, DNAI2, DSP, DTYMK, EEPD1, EXOSC5, FAM184A, FAM20C, FANCM, FBRSL1, FBXL5, FRK, GARIN4, GARIN5B, GCFC2, GGH, GOLGA6L2, GREB1, HEXIM2, HIVEP1, HK2, HLA-B, HSPG2, INTS4, KANK4, KLHL38, KRT4, KRT6A, KRTAP4-8, LAMA2, LMTK3, LNP1, LPAR3, LRCH2, LRRC34, LRRK1, LRTM2, MAP2K4, MAT2B, MATN1, MCIDAS, MEGF9, MMP17, MPP2, MROH8, MRPS30, MTARC2, MTMR14, MYC, MYH7, MYO9B, NACA, NCKAP5L, NKTR, NKX2-4, NMS, NPFFR2, NRDC, NSD1, NUCB2, NUP98, PCDH15, PCSK5, PEX19, PGBD3, PITHD1, PKDREJ, PMS1, POLD1, POP4, PPP1R15A, PRDM9, PRG4, PRKCG, PRODH2, PRSS35, PSCA, PTPN7, PTPRD, PTPRM, PXDNL, RAET1E, RASA3, RBM20, RBM5, RGN, ROBO4, RP1L1, SANBR, SCARF2, SDHAF4, SEC31B, SEMA5B, SEMA6D, SH3KBP1, SHISA9, SLC18A3, SLC25A33, SLC6A7, SORL1, SPATA7, SPEF2, SPMIP2, SPMIP9, SRRM2, STAP2, STEAP2, STK38, STPG4, SYDE2, SYNE2, SYT16, TECPR1, THTPA, TRIM38, TRNT1, TTLL9, UBE2NL, USP20, WDCP, WDR90, ZNF536, ZNF571, ZNF708, ZNF729
Column: 13073_2021_926_MOESM5_ESM.xlsx-BoC32C6-CGI_gene

Genes (172): ADAM33, AHDC1, ALPP, AMOTL1, APBB1, APC, APOB, APP, ARL3, ATN1, ATP4A, ATXN1, ATXN3, BAX, BCO1, BRD1, BRD3, CACNA2D2, CC2D2A, CCDC122, CDIPT, CDR2, CEL, CENPC, CEP120, CFAP221, CFAP36, CFAP46, CFAP47, CGNL1, CLCN1, CMTR2, COL7A1, CPNE3, CPTP, CRMP1, CRYAA, CSMD3, DBR1, DDA1, DDIAS, DMD, DNAH7, DNAI2, DSP, DTYMK, EEPD1, EMILIN3, FAM20C, FAM47A, FANCM, FBRSL1, FBXL5, FRK, GGH, GOLGA6L2, GOLGA6L6, GPR149, GREB1, GRIK1, HDAC2, HIVEP1, HK2, HSPG2, INTS4, ITGBL1, KANK4, KCNN3, KIAA0040, KIF16B, KRR1, KRT4, KRT6A, KRTAP4-8, KRTAP5-7, LAMA2, LMTK3, LPAR3, LRRC34, LRRC9, MAT2B, MCIDAS, MEGF9, MMP16, MMP17, MPP2, MRPS30, MTARC2, MTMR14, MUC21, MYC, MYO9B, NCKAP5L, NME7, NMS, NPFFR2, NRDC, NSD1, NUCB2, NUP98, OVCH2, PALS1, PAWR, PCSK5, PELP1, PITHD1, PKDREJ, PKIB, PMS1, POLD1, POU6F2, PPP1R15A, PRDM9, PRG4, PRKCG, PRODH2, PRSS35, PSCA, PTPRD, PTPRM, PXDNL, PXMP4, PYGB, RASA3, RBM20, RGN, ROS1, RP1L1, RTL1, SAMHD1, SANBR, SDHAF4, SEMA5B, SERPINA12, SH3KBP1, SHISA9, SLC25A33, SPATA7, SPMIP2, SPMIP9, SRPK2, SRRM2, STAP2, STARD13, STEAP2, STK31, STK38, SYDE2, SYNE2, SYT16, TECPR1, TLCD3B, TNIK, TRIM38, TRNT1, TTLL9, TYRO3, UBASH3A, UBE2NL, UBXN11, UMOD, VDAC3, VSTM1, WDCP, WDR90, ZBTB25, ZNF208, ZNF462, ZNF536, ZNF708, ZNF729, ZNF835
Column: 13073_2021_926_MOESM5_ESM.xlsx-BoC32C16-gene

Genes (181): ADAM33, AHDC1, ALPP, AMOTL1, ANGPTL2, APBB1, APC, APOB, APP, ARL3, ATN1, ATP13A2, ATP4A, ATXN1, ATXN3, BAX, BCO1, BRD1, BRD3, CACNA2D2, CC2D2A, CCDC122, CDIPT, CDR2, CEL, CENPC, CEP120, CFAP221, CFAP298, CFAP36, CFAP46, CFAP47, CGNL1, CLCN1, CMTR2, COL7A1, CPNE3, CPTP, CRMP1, CRYAA, CSMD3, DBR1, DDA1, DMD, DNAH7, DNAI2, DSP, DTYMK, EEPD1, EMILIN3, EPS8L2, FAM184A, FAM20C, FANCM, FBRSL1, FBXL5, FRK, GARIN4, GARIN5B, GGH, GOLGA6L2, GOLGA6L6, GPR149, GREB1, GRIK1, HDAC2, HEXIM2, HIVEP1, HK2, HSPG2, INTS4, ITGBL1, KANK4, KCNN3, KLHL38, KRR1, KRT4, KRT6A, KRTAP4-8, KRTAP5-7, LAMA2, LMTK3, LPAR3, LRRC34, LRRC9, LRRK1, LRTM2, MADCAM1, MAT2B, MATN1, MCIDAS, MEGF9, MMP17, MPP2, MROH8, MRPS30, MTARC2, MTMR14, MUC21, MYC, MYO9B, NCKAP5L, NKTR, NME7, NMS, NPFFR2, NRDC, NSD1, NUCB2, NUP98, PALS1, PAWR, PCSK5, PEX19, PGBD3, PITHD1, PKDREJ, PKIB, PMS1, POLD1, POU6F2, PPP1R15A, PRDM9, PRG4, PRKCG, PRODH2, PRSS35, PSCA, PTPRD, PTPRM, PXDNL, PXMP4, PYGB, RASA3, RBM20, RBM5, RGN, ROBO4, ROS1, RP1L1, RTL1, SANBR, SDHAF4, SEMA5B, SERPINA12, SH3KBP1, SHISA9, SLC18A3, SLC25A33, SPATA7, SPEF2, SPMIP2, SPMIP9, SRPK2, SRRM2, STAP2, STARD13, STEAP2, STK38, STPG4, SYDE2, SYNE2, SYT16, TECPR1, TLCD3B, TNIK, TRIM38, TRNT1, TTLL9, UBASH3A, UBE2NL, UMOD, WDCP, WDR90, ZBTB25, ZNF462, ZNF536, ZNF571, ZNF708, ZNF729, ZNF835
Column: 13073_2021_926_MOESM5_ESM.xlsx-BoC32C16-CGI_gene

Genes (206): AASS, ACVR1C, ADAMTS12, ADAMTS16, AFAP1L2, AFF2, AMER1, ANK1, ANKFN1, ANKRD18B, ANKS6, ANPEP, AQR, ARHGAP10, ASB16, ATN1, ATP1A4, ATRNL1, ATXN1, BHLHE23, BNC2, BRD1, BTBD2, C11orf86, C19orf38, C7, CCDC198, CD1E, CDH3, CELSR2, CLDN9, CNOT11, COG6, COL6A5, CPAMD8, CPPED1, CPT1A, CRISPLD1, CSTF3, CYP2W1, DARS2, DOCK9, DPP7, DPPA2, EGFLAM, EIF1B, ENOSF1, EPX, ERICH1, FAAP100, FAM216B, FAM43A, FANCA, FASTKD1, FBXO17, FCGBP, FES, FHIP1B, FRAS1, GBP7, GCKR, GLYATL2, GOLGA6L2, GPBAR1, GRIN3B, HECW1, IFRD1, IL33, INSYN1, ITGB3, KATNIP, KCND3, KCNG2, KCNN3, KCNQ3, KIAA0040, KIAA1549L, KIDINS220, KIF16B, KIF19, KLHL33, KRT4, KRTAP4-3, KRTAP4-8, KRTAP5-7, LEO1, LNP1, LRP12, LTBR, MAGI1, MAS1, MATK, MBOAT7, MCM2, MCTP2, METTL15, METTL26, MMP16, MMRN2, MPDZ, MTFR1, MUC5B, MXRA8, MYOM2, NACA, NBEA, NCOR1, NCOR2, NEB, NUB1, ONECUT1, OPRL1, OR7A10, OSGIN1, OVCH2, OVGP1, PAPPA, PAXBP1, PCDH19, PCDHB8, PCSK5, PDIA4, PDLIM5, PDZD2, PIEZO2, PKHD1L1, PLA2G4F, PLCD3, PLD1, PLEKHG4B, PLEKHM1, PNPLA7, POLE, PORCN, PPP1R13L, PREX2, PRKCB, PRR32, PRRT4, PSMA5, PTPN13, PTPRS, PYGL, RADIL, RGS22, RNF10, RNF112, RNF212, RRP1B, RYR2, SCMH1, SCN10A, SCN5A, SDCBP, SEC63, SEMA3F, SLC13A5, SLC15A3, SLC17A1, SLF2, SNX20, SPSB3, SSH3, STAC2, STK36, SUGCT, SULF1, TANGO6, TAS2R19, TBP, TBX18, TBX3, TCEA2, TCF24, TCHHL1, TDP1, TENM3, TH, TOR1AIP1, TPTE, TRPC5, TTC23L, TTLL11, TTN, TYRO3, UBXN11, UNC5C, USP29, VAV3, VCL, VSTM1, WNT3, WWC2, ZAN, ZBP1, ZEB1, ZGRF1, ZIC3, ZIC4, ZNF324, ZNF469, ZNF513, ZNF568, ZNF668, ZNF708, ZNF786
Column: 13073_2021_926_MOESM5_ESM.xlsx-BoC35K3-gene

Genes (222): AASS, ACVR1C, ADAMTS12, ADAMTS16, ADO, AFAP1L2, AFF2, AMER1, ANK1, ANKFN1, ANKRD18B, ANKS6, ANPEP, APC, APC2, AQR, ARHGAP10, ASB16, ATP1A4, ATRNL1, ATXN1, BHLHE23, BNC1, BNC2, BRD1, BTBD2, C19orf38, C7, CCDC198, CD1E, CDH3, CELF6, CELSR2, CFAP410, CLDN20, CLDN9, CNOT11, COG6, COL6A5, CPAMD8, CPPED1, CPT1A, CRISPLD1, CSTF3, CYP2W1, DARS2, DCAF8L2, DPP7, DPPA2, EGFLAM, EIF1B, ENOSF1, EPX, ERICH1, ERICH3, F11, FAAP100, FAM216B, FAM43A, FANCA, FASTKD1, FBXO17, FCGBP, FES, FHIP1B, FRAS1, FUT7, GBP7, GCKR, GLYATL2, GOLGA6L2, GPBAR1, GRIN3B, HECW1, HRNR, IFRD1, IL33, INSYN1, ITGAL, ITGB3, KATNIP, KCND3, KCNG2, KCNMA1, KCNN3, KCNQ3, KHDRBS2, KIAA0040, KIAA1549L, KIDINS220, KIF16B, KIF19, KLHL33, KRT4, KRTAP4-3, KRTAP4-8, KRTAP5-7, LEO1, LNP1, LRP12, LTBR, MAGI1, MAS1, MATK, MBOAT7, MCM2, MCTP2, METTL15, METTL26, MMRN2, MPDZ, MROH8, MTFR1, MUC5B, MXRA8, MYH8, MYO15A, MYOM2, NACA, NAPRT, NBEA, NCOR1, NCOR2, NEB, NT5C3A, NUB1, ONECUT1, OPRL1, OR51A4, OR7A10, OSGIN1, P2RX5, PAPPA, PAXBP1, PCDH19, PCDHB8, PCDHGB4, PCSK5, PDIA4, PDLIM5, PDZD2, PIEZO2, PKHD1L1, PLCD3, PLD1, PLEKHG4B, PLEKHM1, PNPLA7, POLE, PORCN, PPP1R13L, PREX2, PRKCB, PRKD2, PRR32, PRRT4, PSMA5, PTPN13, PTPRS, PYGL, RADIL, RGS22, RNF10, RNF112, RNF212, RRP1B, RYR2, SCMH1, SCN10A, SCN5A, SDCBP, SEC63, SEMA3F, SERPIND1, SLC13A5, SLC15A3, SLC17A1, SLF2, SMARCA5, SNX20, SPSB3, SSH3, STAC2, STK36, SUGCT, SULF1, TAF1L, TANGO6, TAS2R19, TBX18, TCEA2, TCF24, TDP1, TENM3, TH, TOR1AIP1, TPTE, TRIM17, TRPC5, TTC23L, TTLL11, TTN, UGT1A9, UNC5C, USP29, VAV3, VCL, WNT3, WWC2, ZBP1, ZEB1, ZGRF1, ZIC3, ZIC4, ZNF229, ZNF324, ZNF469, ZNF513, ZNF668, ZNF708, ZNF750, ZNF786
Column: 13073_2021_926_MOESM5_ESM.xlsx-BoC35K3-CGI_gene

Genes (201): AASS, ACVR1C, ADAMTS12, ADAMTS16, AFAP1L2, AFF2, AMER1, ANK1, ANKFN1, ANKRD18B, ANKS6, ANPEP, AQR, ARHGAP10, ASB16, ATN1, ATP1A4, ATRNL1, ATXN1, BHLHE23, BNC2, BRD1, BTBD2, C11orf86, C19orf38, CCDC198, CD1E, CDH3, CELSR2, CHL1, CIC, CLDN9, CNOT11, COG6, COL6A5, CPAMD8, CPPED1, CPT1A, CRISPLD1, CRYAA, CSTF3, CYP2W1, DARS2, DOCK9, DPPA2, EGFLAM, EIF1B, ENOSF1, EPHB6, EPX, ERICH1, F13A1, FAAP100, FAM43A, FANCA, FASTKD1, FBXO17, FCGBP, FES, FHIP1B, FRAS1, GBP7, GCKR, GLYATL2, GOLGA6L2, GPBAR1, GRIN3B, HECW1, IFRD1, IL33, INSYN1, ITGB3, KCND3, KCNG2, KCNN3, KCNQ3, KIAA0040, KIAA1549L, KIDINS220, KIF16B, KIF19, KLHL33, KRT4, KRTAP4-3, KRTAP4-8, KRTAP5-7, LEO1, LNP1, LTBR, MAGI1, MAS1, MATK, MBOAT7, MCM2, MCTP2, METTL26, MICALL1, MLXIPL, MMRN2, MTFR1, MUC5B, MXRA8, MYOM2, NACA, NBEA, NCOR1, NCOR2, NEB, NUB1, ONECUT1, OR7A10, OSGIN1, OVCH2, OVGP1, PAPPA, PAXBP1, PCDH19, PCDHB8, PCNP, PCSK5, PDIA4, PDLIM5, PDZD2, PHOX2A, PIEZO2, PKHD1L1, PLA2G4F, PLCD3, PLEKHG4B, PLEKHM1, PNPLA7, POLE, PORCN, PREX2, PRKCB, PRR32, PRRT4, PSMA5, PTPN13, PTPRS, PYGL, RADIL, RGS22, RNF10, RNF112, RNF212, RYR2, SCARF2, SCMH1, SCN10A, SCN5A, SDCBP, SEMA3F, SLC13A5, SLC15A3, SLC17A1, SLF2, SNX20, SPSB3, SSH3, STAC2, STK36, SUGCT, TANGO6, TAS2R19, TBP, TBX18, TBX3, TCEA2, TCHHL1, TDP1, TENM3, TH, TOR1AIP1, TPTE, TRIM29, TRPC5, TTC23L, TTLL11, TTN, TYRO3, UBXN11, UNC5C, USP29, VAV3, VCL, WNT3, WWC2, ZAN, ZBP1, ZEB1, ZGRF1, ZIC3, ZIC4, ZNF324, ZNF469, ZNF513, ZNF568, ZNF668, ZNF708, ZNF786
Column: 13073_2021_926_MOESM5_ESM.xlsx-BoC35C1-gene

Genes (215): AASS, ACVR1C, ADAMTS12, ADAMTS16, ADO, AFAP1L2, AFF2, AMER1, ANK1, ANKFN1, ANKRD18B, ANKS6, ANPEP, APC, APC2, AQR, ARHGAP10, ASB16, ATP1A4, ATRNL1, ATXN1, BHLHE23, BNC1, BNC2, BRD1, BTBD2, C19orf38, CCDC198, CD1E, CDH3, CELSR2, CFAP410, CHL1, CIC, CLDN20, CLDN9, CNOT11, COG6, COL6A5, CPAMD8, CPPED1, CPT1A, CRISPLD1, CRYAA, CSTF3, CYP2W1, DARS2, DCAF8L2, DPPA2, EGFLAM, EIF1B, ENOSF1, EPHB6, EPX, ERICH1, ERICH3, F11, F13A1, FAAP100, FAM43A, FANCA, FASTKD1, FBXO17, FCGBP, FES, FHIP1B, FRAS1, FUT7, GBP7, GCKR, GLYATL2, GOLGA6L2, GPBAR1, GRIN3B, HECW1, HRNR, IFRD1, IL33, INSYN1, ITGAL, ITGB3, KCND3, KCNG2, KCNMA1, KCNN3, KCNQ3, KIAA0040, KIAA1549L, KIDINS220, KIF16B, KIF19, KLHL33, KRT4, KRTAP4-3, KRTAP4-8, KRTAP5-7, LEO1, LNP1, LTBR, MADCAM1, MAGI1, MAS1, MATK, MBOAT7, MCM2, MCTP2, METTL26, MICALL1, MLXIPL, MMRN2, MROH8, MTFR1, MUC5B, MXRA8, MYH8, MYO15A, MYOM2, NACA, NAPRT, NBEA, NCOR1, NCOR2, NEB, NT5C3A, NUB1, ONECUT1, OR51A4, OR7A10, OSGIN1, P2RX5, PAPPA, PAXBP1, PCDH19, PCDHB8, PCDHGB4, PCNP, PDIA4, PDLIM5, PDZD2, PIEZO2, PKHD1L1, PLCD3, PLEKHG4B, PLEKHM1, PNPLA7, POLE, PORCN, PREX2, PRKCB, PRKD2, PRR32, PRRT4, PSMA5, PTPN13, PTPRS, PYGL, RADIL, RGS22, RNF10, RNF112, RNF212, RYR2, SCARF2, SCMH1, SCN10A, SCN5A, SDCBP, SEMA3F, SERPIND1, SLC13A5, SLC15A3, SLC17A1, SLF2, SNX20, SPSB3, SSH3, STAC2, STK36, SUGCT, TAF1L, TANGO6, TAS2R19, TBX18, TCEA2, TDP1, TENM3, TH, TOR1AIP1, TPTE, TRIM17, TRIM29, TRPC5, TTC23L, TTLL11, TTN, UGT1A9, UNC5C, USP29, VAV3, VCL, WNT3, WWC2, ZBP1, ZEB1, ZGRF1, ZIC3, ZIC4, ZNF229, ZNF324, ZNF469, ZNF513, ZNF668, ZNF708, ZNF750, ZNF786
Column: 13073_2021_926_MOESM5_ESM.xlsx-BoC35C1-CGI_gene

Genes (193): ABCA13, ABCA7, ABCB10, ABTB2, ADAM15, ADAMTS12, AFF3, AGBL1, AKNA, AMPD1, ANK2, ANK3, APOB, ARFGAP1, ARHGAP1, ARHGAP9, ARHGEF1, ARMH4, ATN1, ATP6V0A4, ATRNL1, BCHE, BOC, BRSK2, BTNL3, C10orf71, C21orf91, C2CD3, C7, CCDC166, CDC20B, CEL, CFAP45, CFAP54, CHFR, CHMP4C, CIMAP3, CLCN7, CLPB, CLTC, COL6A3, CPB1, CPNE2, CPZ, CRP, CYP2A13, DACT2, DCHS2, DDX3X, DGAT1, DIAPH1, DPP6, DYNC1H1, EBP, ELF5, EOGT, EPHA5, ERN1, ESPL1, ESPN, FAM181B, FAM186A, FBL, FBN2, FLRT2, FSIP2, G2E3, GDF10, GIPC1, GNAO1, GPR149, GPR85, GRAMD1B, GREM2, GRM5, HDAC9, HK3, HR, HSPA8, HYAL1, HYAL4, IFT88, IKZF3, IL1RAPL1, IL6ST, IQSEC3, ITGAD, JAM2, KCNH4, KCNN3, KDM2A, KDM3B, KIAA0040, KIAA1217, KPNA7, KRR1, KRT4, KRT74, KRTAP4-8, LARP1, LCAT, LIG4, LIN7A, LPO, LRBA, LRRC25, LSM14B, LSM7, MAP2K6, MAPT, METTL2B, MEX3D, MOG, MUC17, MYO3A, NID1, NPR1, NPY1R, NRP2, NT5DC2, NT5DC4, NTRK1, OR2M3, OR4D11, OR4P4, OR5L2, OR5T1, OR7A5, OVCH2, PARK7, PCSK5, PEX6, PI4KB, PIK3R5, PLB1, PLEC, PLIN4, POLG, POMGNT1, PRB3, PRR14L, PRRC2A, PRRC2C, PTGER3, PTPN21, PTPRN2, RANBP1, RARS1, RIPOR3, RNF212, SCARF2, SLC16A12, SLC1A6, SLC1A7, SLIT2, SLITRK2, SMAD4, SMARCD1, SPCS3, SPMIP7, SRBD1, SRPRA, SSBP4, SVOPL, SYT9, TACC3, TCOF1, TDRD6, TEKTL1, TEX19, TLE4, TMEM273, TP53, TPGS1, TRANK1, TRIM72, TSPAN2, TSPYL4, TTC21A, TYRO3, UBXN11, USP9X, VAT1L, WHR1, XCR1, ZFAT, ZNF334, ZNF335, ZNF597, ZNF766, ZNF804B, ZPBP2, ZSCAN29
Column: 13073_2021_926_MOESM5_ESM.xlsx-BoC60K3-gene

Genes (212): ABCA13, ABCA7, ABCB10, ABTB2, ADAM15, ADAM17, ADAMTS12, AFF3, AGBL1, AKNA, AMPD1, ANK2, ANK3, APC, APOB, ARFGAP1, ARHGAP1, ARHGAP9, ARHGEF1, ARMH4, ATN1, ATP6V0A4, ATRNL1, BACE2, BCHE, BCL7C, BNC1, BOC, BRSK2, BTNL3, C10orf71, C21orf91, C2CD3, C7, CARD11, CCDC166, CCDC180, CDC20B, CEACAM6, CEL, CEP76, CFAP45, CFAP54, CHFR, CHMP4C, CIMAP3, CLCN7, CLTC, COL6A3, CPB1, CPNE2, CRP, CYP2A13, DACT2, DGAT1, DPP6, DYNC1H1, EBP, ELF5, EOGT, EPHA5, ERCC6, ERN1, ESPL1, ESPN, FAM181B, FBL, FBN2, FLRT2, FSIP2, G2E3, GDF10, GIPC1, GLYCTK, GNAO1, GPR149, GPR85, GRAMD1B, GREM2, GRM5, HDAC9, HK3, HOXA3, HR, HRNR, HSPA8, HYAL1, HYAL4, IDO1, IFT88, IKZF3, IL1RAPL1, IL6ST, IQSEC3, ITGAD, ITGAV, JAM2, KCNH4, KCNN3, KDM2A, KDM3B, KIAA1217, KPNA7, KRR1, KRT4, KRT74, KRTAP4-8, LARP1, LCAT, LIG4, LIN7A, LPO, LRBA, LRRC24, LRRC25, LRRC8B, LSM14B, LSM7, MAP2K6, MAPT, METTL2B, MEX3D, MKNK1, MOG, MROH7, MROH8, MYO3A, NID1, NNMT, NPR1, NPY1R, NRP2, NT5DC2, NT5DC4, NTAN1, NTRK1, OR2M3, OR4D11, OR5L2, OR5T1, OR7A5, PCSK5, PEG3, PEX6, PI4KB, PIK3R5, PLB1, PLEC, PLXDC1, POLG, POMGNT1, PRKG1, PRR14L, PRR33, PRRC2A, PRRC2C, PTGER3, PTPN21, PTPRN2, RANBP1, RARS1, RASGRP3, RIPOR3, RNF212, SARM1, SCARF2, SEC14L5, SLC16A12, SLC1A6, SLC1A7, SLIT2, SLITRK2, SMAD4, SMARCD1, SPCS3, SPMIP7, SRBD1, SRPRA, SSBP4, SVOPL, SYNE2, SYT9, TACC3, TCOF1, TDRD6, TEKTL1, TEX19, TLE4, TMEM210, TMEM273, TPGS1, TRANK1, TRIM72, TSPAN2, TSPYL4, TTC21A, TTN, TYRO3, USP9X, VAT1L, WHR1, XCR1, ZFAT, ZNF334, ZNF335, ZNF597, ZNF766, ZNF799, ZNF804B, ZP4, ZPBP2, ZSCAN29
Column: 13073_2021_926_MOESM5_ESM.xlsx-BoC60K3-CGI_gene

Genes (190): ABCA13, ABCA7, ABCB10, ABTB2, ADAM15, ADAMTS12, AFF3, AGBL1, AKNA, AMPD1, ANK2, ANK3, APOB, ARFGAP1, ARHGAP1, ARHGAP10, ARHGAP9, ARHGEF1, ARMH4, ATN1, ATP6V0A4, BOC, BRSK2, BTNL3, C21orf91, C2CD3, C7, CCDC166, CDC20B, CEL, CFAP45, CFAP54, CHAF1A, CHFR, CHMP4C, CIMAP3, CLCN7, CLPB, CLTC, COL6A3, CPB1, CPNE2, CRP, CRYAA, CSMD3, CYP2A13, DACT2, DCHS2, DDX3X, DGAT1, DIAPH1, DMBT1, DPP6, DYNC1H1, EBP, EGFR, ELF5, EPHA5, ESPL1, ESPN, EXOC6B, FAM181B, FAM186A, FBL, FBN2, FLRT2, G2E3, GDF10, GIPC1, GNAO1, GPR149, GPR85, GRAMD1B, GREM2, GRM5, GUCY1A2, HDAC9, HK3, HR, HRCT1, HSPA8, HYAL1, HYAL4, IFT88, IKZF3, IL1RAPL1, IQSEC3, ITGAD, JAM2, KCNH4, KCNN3, KDM2A, KDM3B, KIAA0040, KIAA1217, KPNA7, KRT4, KRT74, KRTAP4-8, KRTAP5-7, LARP1, LCAT, LIN7A, LPO, LSM14B, LSM7, MAP2K6, MAPT, METTL2B, MOG, MUC17, MUC4, MYO3A, NID1, NPR1, NPY1R, NRP2, NT5DC2, NT5DC4, NTRK1, OR2M3, OR4D11, OR4P4, OR5L2, OR5T1, OR7A5, OVCH2, PARK7, PCSK5, PEX6, PGLYRP3, PI4KB, PIK3R5, PLB1, PLEC, POLG, POMGNT1, PRR14L, PRRC2C, PTGER3, PTPN21, PTPRN2, RANBP1, RARS1, RIPOR3, RNF212, SAMD1, SLC16A12, SLC1A6, SLIT2, SLITRK2, SMAD4, SMARCD1, SPCS3, SPMIP7, SRBD1, SRPRA, SSBP4, SUCO, SVOPL, SYT9, TACC3, TCOF1, TECRL, TEKTL1, TEX19, TIPIN, TLE4, TMEM273, TP53, TPGS1, TRIM72, TSPAN2, TSPYL4, TUBB3, TXNDC11, TYRO3, UBXN11, USP9X, WDR18, WHR1, XIRP2, ZFAT, ZNF334, ZNF335, ZNF597, ZNF766, ZNF804B, ZPBP2, ZSCAN29
Column: 13073_2021_926_MOESM5_ESM.xlsx-BoC60C5-gene

Genes (209): ABCA13, ABCA7, ABCB10, ABTB2, ADAM15, ADAM17, ADAMTS12, AFF3, AGBL1, AKNA, AMPD1, ANK2, ANK3, APC, APOB, ARFGAP1, ARHGAP1, ARHGAP10, ARHGAP9, ARHGEF1, ARMH4, ATN1, ATP6V0A4, BCL7C, BNC1, BOC, BRSK2, BTNL3, C21orf91, C2CD3, C7, CARD11, CCDC166, CDC20B, CEACAM6, CEL, CEP76, CFAP45, CFAP54, CHAF1A, CHFR, CHMP4C, CIMAP3, CLCN7, CLTC, COL6A3, CPB1, CPNE2, CRP, CRYAA, CSMD3, CYP2A13, DACT2, DGAT1, DMBT1, DPP6, DYNC1H1, EBP, EGFR, ELF5, EPHA5, ERCC6, ESPL1, ESPN, EXOC6B, FAM181B, FAM186A, FBL, FBN2, FLRT2, G2E3, GDF10, GIPC1, GNAO1, GPR149, GPR85, GRAMD1B, GREM2, GRM5, GUCY1A2, HDAC9, HK3, HOXA3, HR, HRCT1, HRNR, HSPA8, HYAL1, HYAL4, IDO1, IFT88, IKZF3, IL1RAPL1, IQSEC3, ITGAD, ITGAV, JAM2, KCNH4, KCNN3, KDM2A, KDM3B, KIAA1217, KPNA7, KRT4, KRT74, KRTAP4-8, KRTAP5-7, LARP1, LCAT, LIN7A, LPO, LRRC24, LRRC8B, LSM14B, LSM7, MAP2K6, MAPT, METTL2B, MKNK1, MOG, MROH7, MROH8, MUC4, MYO3A, NID1, NNMT, NPR1, NPY1R, NRP2, NT5DC2, NT5DC4, NTAN1, NTRK1, OR2M3, OR4D11, OR5L2, OR5T1, OR7A5, PCSK5, PEG3, PEX6, PGLYRP3, PI4KB, PIK3R5, PLB1, PLEC, PLXDC1, POLG, POMGNT1, POTEE, PRKG1, PRR14L, PRR33, PRRC2C, PTGER3, PTPN21, PTPRN2, RANBP1, RARS1, RASGRP3, RIN1, RIPOR3, RNF212, SAMD1, SEC14L5, SLC16A12, SLC1A6, SLIT2, SLITRK2, SMAD4, SMARCD1, SPCS3, SPMIP7, SRBD1, SRPRA, SSBP4, SVOPL, SYT9, TACC3, TCOF1, TECRL, TEKTL1, TEX19, TIPIN, TLE4, TMEM210, TMEM273, TPGS1, TRIM72, TSPAN2, TSPYL4, TTN, TUBB3, TXNDC11, TYRO3, USP9X, WDR18, WHR1, XIRP2, ZFAT, ZNF334, ZNF335, ZNF597, ZNF766, ZNF799, ZNF804B, ZP4, ZPBP2, ZSCAN29
Column: 13073_2021_926_MOESM5_ESM.xlsx-BoC60C5-CGI_gene

Genes (222): ABCB5, ADAMTS17, ADAMTSL1, ADGRA3, ADHFE1, AGAP1, AK3, ANKIB1, ANKRD36C, AP3B1, ARHGAP42, ATF7IP2, ATN1, ATR, ATXN1, ATXN3, BANP, BATF, BLNK, BTG2, C1orf216, C4orf50, C6orf132, CAMKV, CAP2, CASR, CATSPERG, CBL, CD109, CDC42BPB, CEL, CHD1L, CLK1, CLSTN1, CNTNAP4, COL17A1, COL20A1, COL27A1, COL2A1, COL6A1, COL6A3, CPAMD8, CRIM1, CROCC, CRYAA, CRYBG2, CSNK1E, CSPP1, CYB5R4, CYP26B1, CYP4B1, DAGLB, DDX46, DGKG, DICER1, DMXL2, DNAAF2, DNAH7, DST, DYNC2H1, EBI3, EEF2KMT, EEIG1, ELMO1, EML3, EN2, EPN1, ESYT2, EYS, F13A1, FAM186A, FAM20C, FAM47A, FAT4, FCRL4, FOXA2, FREM2, FRS3, FTSJ3, FZD5, GAPT, GLB1L, GLUL, GOLGA6L2, GPR158, GPRASP2, GPRIN1, GREB1, GREM1, GTF3C3, HCN4, HERC2, HIP1, IL1RAP, IL2RA, IL6ST, IRX4, ISM2, ITGB5, KAZN, KBTBD12, KCNK10, KCNN3, KHNYN, KRR1, KRT72, KRTAP20-2, KRTAP5-7, KSR2, LIG1, LNP1, LRBA, LRP12, LRP1B, LTBP1, LYAR, MCU, MEP1B, MESP2, METTL25, MIEF1, MKX, MOSPD2, MSANTD4, MTREX, MUC1, MYH6, MYO18A, MYO3A, NAA15, NBEAL2, NCKAP1, NEK10, NEURL1B, NLGN1, NOL10, NOLC1, NOS2, NPIPB4, NUP58, NYAP2, OPCML, OR5D13, OR5W2, OTUD7A, OVCH2, PALB2, PCED1A, PCSK5, PDE2A, PFKFB2, PHGR1, PHRF1, PKD2L1, PLD1, PLXNB2, POFUT3, POLR3E, PTCH2, PTPRCAP, PYGM, RAB24, RAD54L2, RFX1, RICTOR, RIMBP2, RNF19B, RNF212, ROBO2, RP1L1, RYR1, SACS, SCGB2A2, SEL1L, SLC17A5, SLC44A1, SLC9A5, SNCG, SORCS1, SORCS3, SSRP1, STAB1, STAT5B, STMN1, STXBP5, SYNE1, SYT8, SYTL2, TAF2, TAF7L, TARBP1, TBC1D2, TBP, THADA, TMEM132D, TMPRSS9, TOP2B, TP53, TRAIP, TRPM3, TRPV3, TULP3, TYRO3, UBA6, UBR3, UBXN11, UNCX, USP36, USP40, VPS16, VPS52, VSTM2A, WDR35, WHAMM, YWHAQ, ZDHHC19, ZNF274, ZNF333, ZNF808, ZNF879, ZSCAN29, ZZEF1
Column: 13073_2021_926_MOESM5_ESM.xlsx-BoC69K3-gene

Genes (231): ABCB5, ADAMTS17, ADAMTSL1, ADGRA3, ADHFE1, AGAP1, AK3, ANKIB1, ANKRD36C, AP3B1, APC, ARHGAP42, ATF7IP2, ATN1, ATXN1, ATXN3, BANP, BATF, BLNK, BTG2, C1orf216, C4orf50, C6orf132, CAMKV, CAP2, CASR, CASZ1, CATSPERG, CBL, CCDC88A, CD109, CDC42BPB, CEL, CFHR1, CHD1L, CLK1, CLSTN1, CNTNAP4, COL17A1, COL20A1, COL27A1, COL2A1, COL6A1, COL6A3, CPAMD8, CRACR2B, CRIM1, CROCC, CRYAA, CRYBG2, CSNK1E, CSPP1, CYB5R4, CYBB, CYP26B1, CYP4B1, DAGLB, DDX46, DGKG, DICER1, DMXL2, DNAAF2, DNAH7, DST, EBI3, EEIG1, ELMO1, EML3, EPN1, ESYT2, EYS, F13A1, FAM186A, FAM20C, FAM47A, FAT4, FCRL4, FLG, FOXA2, FRS3, FTSJ3, FZD5, GAPT, GLB1L, GLUL, GOLGA6L2, GPR158, GPR39, GPRASP2, GPRIN1, GREB1, GREM1, GTF3C3, HCN4, HERC2, HIP1, IL1RAP, IL2RA, IL6ST, IRX4, ISM2, ITGB5, KAZN, KBTBD12, KCNK10, KCNN3, KHNYN, KRR1, KRT72, KRTAP10-5, KRTAP20-2, KRTAP5-7, KSR2, LIG1, LNP1, LOXL3, LRBA, LRP12, LRP1B, LTBP1, LYAR, MAB21L2, MCU, MEP1B, MESP2, METTL25, MIEF1, MKX, MOSPD2, MROH8, MSANTD4, MTREX, MUC1, MYH6, MYO18A, MYO3A, NBEAL2, NCKAP1, NEK10, NEURL1B, NLGN1, NOL10, NOLC1, NUP58, NYAP2, OPCML, OR1B1, OR5D13, OR5W2, OTUD7A, PALB2, PCDHA8, PCDHGA4, PCED1A, PCSK5, PDE2A, PEG3, PHGR1, PHRF1, PKD2L1, PLCE1, PLD1, PLXNB2, POFUT3, PTCH2, PTPRCAP, PYGM, RAD54L2, RFX1, RICTOR, RIMBP2, RNF19B, RNF212, ROBO2, RP1L1, RYR1, SACS, SCGB2A2, SEL1L, SGCA, SGO1, SLC17A5, SLC39A3, SLC44A1, SLC9A5, SNCG, SORCS1, SORCS3, SSRP1, STAB1, STAT5B, STMN1, STXBP5, SYNE1, SYT8, SYTL2, TAF2, TAF7L, TARBP1, TBC1D2, TBP, THADA, TMEM132D, TMPRSS9, TOP2B, TP53, TRAIP, TRPM3, TRPV3, TSFM, TTN, TULP3, UBA6, UBR3, UNCX, USP36, USP40, VPS16, VPS52, VSTM2A, WDR35, WHAMM, YWHAQ, ZDHHC19, ZNF274, ZNF333, ZNF585B, ZNF808, ZNF879, ZSCAN29, ZZEF1
Column: 13073_2021_926_MOESM5_ESM.xlsx-BoC69K3-CGI_gene

Genes (230): ABCB5, ADAMTS17, ADAMTSL1, ADGRA3, ADHFE1, AGAP1, AK3, ANKIB1, ANKRD36C, AP3B1, ARHGAP42, ATF7IP2, ATN1, ATP8A2, ATR, ATXN3, BANP, BATF, BLNK, BTG2, C1orf216, C4orf50, C6orf132, CAMKV, CAP2, CATIP, CATSPERG, CBL, CD109, CDC42BPB, CEL, CHD1L, CIC, CLK1, CLSTN1, CNTNAP4, COL17A1, COL20A1, COL27A1, COL2A1, COL6A1, COL6A3, CPAMD8, CRIM1, CROCC, CRYAA, CRYBG2, CSNK1E, CSPP1, CYB5R4, CYP26B1, CYP4B1, DAGLB, DDX46, DGKG, DICER1, DNAAF2, DNAH7, DPYS, DSP, DST, DYNC2H1, EBI3, EEF2KMT, EEIG1, ELMO1, EML3, EN2, EPN1, ESYT2, EYS, FAM186A, FAM20C, FAM216B, FAM47A, FAT4, FCRL4, FOXA2, FRS3, FTSJ3, FZD5, GAPT, GLRA2, GLUL, GOLGA6L2, GPR158, GPRASP2, GPRIN1, GREB1, GREM1, GTF3C3, HCN4, HERC2, HIP1, HRCT1, IGSF10, IL1RAP, IL2RA, IRX4, ISM2, ITGB5, KAZN, KBTBD12, KCNK10, KHNYN, KRT72, KRTAP20-2, KRTAP4-8, KSR2, LIG1, LNP1, LRBA, LRP12, LRP1B, LTBP1, LYAR, MCU, MEP1B, MESP2, METTL25, MIEF1, MKX, MOSPD2, MSANTD4, MTREX, MUC1, MYH6, MYO18A, MYO3A, NAA15, NBEAL2, NCKAP1, NEK10, NEURL1B, NLGN1, NOL10, NOLC1, NOS2, NPIPB4, NUP58, NYAP2, OPCML, OR5D13, OR5W2, OTUD7A, OVCH2, PALB2, PCED1A, PCSK5, PDE2A, PFKFB2, PHGR1, PHRF1, PKD2L1, PLD1, PLXNB2, POFUT3, POLR3E, POU6F2, PTCH2, PTPN14, PTPRCAP, PYGM, RAB24, RAB39B, RAD54L2, RAI1, RFX1, RICTOR, RIMBP2, RNF19B, RNF212, ROBO2, RP1L1, RYR1, SCARF2, SCGB2A2, SEC63, SEL1L, SLC17A5, SLC44A1, SLC8A2, SLC9A5, SNAPC3, SNCG, SORCS1, SORCS3, SSRP1, STAB1, STAT5B, STMN1, STXBP5, SYNE1, SYT8, TAF2, TAF7L, TARBP1, TBC1D2, TBP, THADA, TMEM132D, TMPRSS9, TOP2B, TP53, TRAIP, TRPM3, TRPV3, TULP3, TYRO3, UBA6, UBR3, UBXN11, UNCX, USP36, USP40, VPS16, VPS52, VSTM1, VSTM2A, WBP4, WDR35, WHAMM, YWHAQ, ZDHHC19, ZNF274, ZNF333, ZNF808, ZNF879, ZSCAN29, ZZEF1
Column: 13073_2021_926_MOESM5_ESM.xlsx-BoC69C5-gene

Genes (239): ABCB5, ADAMTS17, ADAMTSL1, ADGRA3, ADHFE1, AGAP1, AK3, ANKIB1, ANKRD36C, AP3B1, APC, ARHGAP42, ATF7IP2, ATP8A2, ATXN3, BANP, BATF, BLNK, BTG2, C1orf216, C4orf50, C6orf132, CAMKV, CAP2, CASZ1, CATIP, CATSPERG, CBL, CCDC88A, CD109, CDC42BPB, CEL, CFHR1, CHD1L, CIC, CLK1, CLSTN1, CNTNAP4, COL17A1, COL20A1, COL27A1, COL2A1, COL6A1, COL6A3, CPAMD8, CRACR2B, CRIM1, CROCC, CRYAA, CRYBG2, CSNK1E, CSPP1, CYB5R4, CYBB, CYP26B1, CYP4B1, DAGLB, DDX46, DGKG, DICER1, DNAAF2, DNAH7, DPYS, DSP, DST, EBI3, EEIG1, ELMO1, EML3, EPN1, ESYT2, EYS, FAM184A, FAM186A, FAM20C, FAM216B, FAM47A, FAT4, FCRL4, FLG, FOXA2, FRS3, FTSJ3, FZD5, GAPT, GLRA2, GLUL, GOLGA6L2, GPR158, GPR39, GPRASP2, GPRIN1, GREB1, GREM1, GTF3C3, HCN4, HERC2, HIP1, HRCT1, IGSF10, IL1RAP, IL2RA, IRX4, ISM2, ITGB5, KAZN, KBTBD12, KCNK10, KHNYN, KRT72, KRTAP10-5, KRTAP20-2, KRTAP4-8, KSR2, LIG1, LNP1, LOXL3, LRBA, LRP12, LRP1B, LTBP1, LYAR, MAB21L2, MCU, MEP1B, MESP2, METTL25, MIEF1, MKX, MOSPD2, MROH8, MSANTD4, MTREX, MUC1, MYH6, MYO18A, MYO3A, NBEAL2, NCKAP1, NEK10, NEURL1B, NLGN1, NOL10, NOLC1, NUP58, NYAP2, OPCML, OR1B1, OR5D13, OR5W2, OTUD7A, PALB2, PCDHA8, PCDHGA4, PCED1A, PCSK5, PDE2A, PEG3, PHGR1, PHRF1, PKD2L1, PLCE1, PLD1, PLPPR5, PLXNB2, POFUT3, POU6F2, PTCH2, PTPN14, PTPRCAP, PYGM, RAB39B, RAD54L2, RFX1, RICTOR, RIMBP2, RNF19B, RNF212, ROBO2, RP1L1, RYR1, SCARF2, SCGB2A2, SEC63, SEL1L, SGCA, SGO1, SLC17A5, SLC39A3, SLC44A1, SLC8A2, SLC9A5, SNAPC3, SNCG, SORCS1, SORCS3, SSRP1, STAB1, STAT5B, STMN1, STXBP5, SYNE1, SYT8, TAF2, TAF7L, TARBP1, TBC1D2, TBP, THADA, TMEM132D, TMPRSS9, TOP2B, TP53, TRAIP, TRPM3, TRPV3, TSFM, TTN, TULP3, UBA6, UBR3, UNCX, USP36, USP40, VPS16, VPS52, VSTM2A, WBP4, WDR35, WHAMM, YWHAQ, ZDHHC19, ZNF274, ZNF333, ZNF585B, ZNF808, ZNF879, ZSCAN29, ZZEF1
Column: 13073_2021_926_MOESM5_ESM.xlsx-BoC69C5-CGI_gene

Genes (229): ABCB5, ADAMTS17, ADAMTSL1, ADGRA3, ADHFE1, AGAP1, AK3, ANKIB1, ANKRD36C, AP3B1, ARHGAP42, ATF7IP2, ATN1, ATP8A2, ATR, ATXN3, BANP, BATF, BLNK, BTG2, C1orf216, C4orf50, C6orf132, CAMKV, CAP2, CASQ2, CATIP, CATSPERG, CBL, CD109, CDC42BPB, CHD1L, CLK1, CLSTN1, CNTNAP4, COL17A1, COL20A1, COL27A1, COL2A1, COL6A1, COL6A3, CPAMD8, CRIM1, CROCC, CRYBG2, CSNK1E, CSPP1, CYB5R4, CYP26B1, CYP4B1, DAGLB, DDX46, DGKG, DICER1, DNAAF2, DNAH7, DPYS, DSP, DST, DYNC2H1, EBI3, EEF2KMT, EEIG1, ELMO1, EML3, EN2, EPN1, ERN1, ESYT2, EYS, F13A1, FAM186A, FAM20C, FAM47A, FAT4, FCRL4, FOXA2, FRS3, FTSJ3, FZD5, GAPT, GLB1L, GLUL, GOLGA6L2, GPR158, GPRASP2, GPRIN1, GREB1, GREM1, GTF3C3, HCN4, HERC2, HIP1, IGSF10, IL1RAP, IL2RA, IRX4, ISM2, ITGB5, KAZN, KBTBD12, KCNK10, KCNN3, KHNYN, KRT4, KRT72, KRTAP20-2, KRTAP4-8, KRTAP5-7, KSR2, LIG1, LNP1, LRBA, LRP12, LRP1B, LTBP1, LTBP2, LYAR, MCU, MEP1B, MESP2, METTL25, MIEF1, MKX, MMP16, MOSPD2, MSANTD4, MTREX, MUC1, MYH6, MYO18A, MYO3A, NAA15, NBEAL2, NCKAP1, NEK10, NEURL1B, NLGN1, NOL10, NOLC1, NOS2, NPIPB4, NUP58, NYAP2, OPCML, OR5D13, OR5W2, OTUD7A, OVCH2, PALB2, PCED1A, PCSK5, PDE2A, PFKFB2, PHGR1, PHRF1, PKD2L1, PLD1, PLXNB2, POFUT3, POLR3E, POU6F2, PTCH2, PTPN14, PTPRCAP, PYGM, RAB24, RAD54L2, RFX1, RICTOR, RIMBP2, RNF19B, RNF212, ROBO2, RP1L1, RYR1, SACS, SCARF2, SCGB2A2, SEL1L, SLC17A5, SLC44A1, SLC8A2, SLC9A5, SNCG, SORCS1, SORCS3, SSRP1, STAB1, STAT5B, STMN1, STXBP5, SYNE1, SYT8, SYTL2, TAF2, TAF7L, TARBP1, TBC1D2, TBP, THADA, TMEM132D, TMPRSS9, TOP2B, TP53, TRAIP, TRPM3, TRPV3, TULP3, UBA6, UBR3, UBXN11, UNCX, USP36, USP40, VPS16, VPS52, VSTM2A, WBP4, WDR35, WHAMM, YWHAQ, ZDHHC19, ZNF274, ZNF333, ZNF808, ZNF879, ZSCAN29, ZZEF1
Column: 13073_2021_926_MOESM5_ESM.xlsx-BoC69C6-gene

Genes (244): ABCB5, ADAMTS17, ADAMTSL1, ADGRA3, ADHFE1, AGAP1, AK3, ANKIB1, ANKRD36C, AP3B1, APC, ARHGAP42, ATF7IP2, ATN1, ATP8A2, ATXN3, BANP, BATF, BLNK, BTG2, C1orf216, C4orf50, C6orf132, CAMKV, CAP2, CASQ2, CASZ1, CATIP, CATSPERG, CBL, CCDC88A, CD109, CDC42BPB, CFHR1, CHD1L, CLK1, CLSTN1, CNTNAP4, COL17A1, COL20A1, COL27A1, COL2A1, COL6A1, COL6A3, CPAMD8, CRACR2B, CRIM1, CROCC, CRYBG2, CSNK1E, CSPP1, CYB5R4, CYBB, CYP26B1, CYP4B1, DAGLB, DDX46, DGKG, DICER1, DNAAF2, DNAH7, DPYS, DSP, DST, EBI3, EEIG1, ELMO1, EML3, EPN1, ERN1, ESYT2, EYS, F13A1, FAM184A, FAM186A, FAM20A, FAM20C, FAM47A, FAT4, FCRL4, FLG, FOXA2, FRS3, FTSJ3, FZD5, GAPT, GLB1L, GLUL, GOLGA6L2, GPR158, GPR39, GPRASP2, GPRIN1, GREB1, GREM1, GTF3C3, HCN4, HERC2, HIP1, IGSF10, IL1RAP, IL2RA, IRX4, ISM2, ITGB5, KAZN, KBTBD12, KCNK10, KCNN3, KHNYN, KRT4, KRT72, KRTAP10-5, KRTAP20-2, KRTAP4-8, KRTAP5-7, KSR2, LIG1, LNP1, LOXL3, LRBA, LRP12, LRP1B, LTBP1, LTBP2, LYAR, MAB21L2, MADCAM1, MCU, MEP1B, MESP2, METTL25, MIEF1, MKX, MOSPD2, MROH8, MSANTD4, MTREX, MUC1, MYH6, MYO18A, MYO3A, NBEAL2, NCKAP1, NEK10, NEURL1B, NLGN1, NOL10, NOLC1, NUP58, NYAP2, OPCML, OR1B1, OR5D13, OR5W2, OTUD7A, PALB2, PCDHA8, PCDHGA4, PCED1A, PCSK5, PDE2A, PDE4DIP, PEG3, PHGR1, PHRF1, PKD2L1, PLCE1, PLD1, PLPPR5, PLXNB2, POFUT3, POU6F2, PTCH2, PTPN14, PTPRCAP, PYGM, RAD54L2, RFX1, RICTOR, RIMBP2, RNF19B, RNF212, ROBO2, RP1L1, RYR1, SACS, SCARF2, SCGB2A2, SEL1L, SGCA, SGO1, SLC17A5, SLC39A3, SLC44A1, SLC8A2, SLC9A5, SNCG, SORCS1, SORCS3, SSRP1, STAB1, STAT5B, STMN1, STXBP5, SYNE1, SYT8, SYTL2, TAF2, TAF7L, TARBP1, TBC1D2, TBP, THADA, TMEM132D, TMPRSS9, TOP2B, TP53, TRAIP, TRPM3, TRPV3, TSFM, TTN, TULP3, UBA6, UBR3, UNCX, USP36, USP40, VPS16, VPS52, VSTM2A, WBP4, WDR35, WHAMM, YWHAQ, ZDHHC19, ZNF274, ZNF333, ZNF585B, ZNF808, ZNF879, ZSCAN29, ZZEF1
Column: 13073_2021_926_MOESM5_ESM.xlsx-BoC69C6-CGI_gene

Genes (223): ABCB5, ADAMTS17, ADAMTSL1, ADGRA3, ADHFE1, AGAP1, AK3, ANKIB1, ANKRD36C, AP3B1, ARHGAP42, ATF7IP2, ATN1, ATR, ATXN3, BANP, BATF, BLNK, BTG2, C1orf216, C4orf50, C6orf132, CAMKV, CAP2, CASQ2, CATIP, CATSPERG, CBL, CD109, CDC42BPB, CHD1L, CLK1, CLSTN1, CNTNAP4, COL17A1, COL20A1, COL27A1, COL2A1, COL6A1, COL6A3, CPAMD8, CRIM1, CROCC, CRYBG2, CSNK1E, CSPP1, CYB5R4, CYP26B1, CYP4B1, DAGLB, DDX46, DGKG, DICER1, DNAAF2, DNAH7, DPYS, DSP, DST, DYNC2H1, EBI3, EDNRA, EEF2KMT, EEIG1, ELMO1, EML3, EN2, EPN1, ESYT2, EYS, FAM20C, FAM47A, FAT4, FCRL4, FOXA2, FRS3, FTSJ3, FZD5, GAPT, GLB1L, GLUL, GOLGA6L2, GPR158, GPRASP2, GPRIN1, GREB1, GREM1, GTF3C3, HCN4, HERC2, HIP1, IGSF10, IL1RAP, IL2RA, IRX4, ISM2, ITGB5, KAZN, KBTBD12, KCNK10, KCNN3, KHNYN, KRT72, KRTAP20-2, KRTAP4-8, KSR2, LIG1, LNP1, LRBA, LRP12, LRP1B, LTBP1, LYAR, MCU, MEP1B, MESP2, METTL25, MIEF1, MKX, MOSPD2, MSANTD4, MTREX, MUC1, MYH6, MYO18A, MYO3A, NAA15, NBEAL2, NCKAP1, NEK10, NEK5, NEURL1B, NLGN1, NOL10, NOLC1, NOS2, NPIPB4, NUP58, NYAP2, OPCML, OR5D13, OR5W2, OTUD7A, OVCH2, PALB2, PAPSS2, PCED1A, PCSK5, PDE2A, PFKFB2, PHGR1, PHRF1, PKD2L1, PLD1, PLXNB2, POFUT3, POLR3E, PRKDC, PTCH2, PTPRCAP, PYGM, RAB24, RAD54L2, RFX1, RICTOR, RIMBP2, RNF19B, RNF212, ROBO2, RP1L1, RYR1, SCGB2A2, SEL1L, SLC17A5, SLC44A1, SLC8A2, SLC9A5, SNCG, SORCS1, SORCS3, SSRP1, STAB1, STAT5B, STMN1, STXBP5, SYNE1, SYT8, SYTL2, TAF2, TAF7L, TARBP1, TBC1D2, TBP, THADA, TMEM132D, TMPRSS9, TOP2B, TP53, TRAIP, TRPM3, TRPV3, TULP3, TYRO3, UBA6, UBR3, UBXN11, UNCX, USP36, USP40, VPS16, VPS52, VSTM1, VSTM2A, WBP4, WDR35, WHAMM, YWHAQ, ZDHHC19, ZNF274, ZNF333, ZNF808, ZNF879, ZSCAN29, ZZEF1
Column: 13073_2021_926_MOESM5_ESM.xlsx-BoC69C7-gene

Paper: PMC8283888 (part 8 of 14)
